Paper: PMC10281606
Source: Rummagene, which extracts columns of genes from supplementary tables. Genes are given as human symbols even where the study used another organism, and not in the table's order.

Column: PBI-21-1361-s002.xlsx-S3-Classification
Caption: the 57 effectors consistently induced cell death on both pepper accessions (Figure 1b; Table **S1**)  Table S1 Cell death screening results of 57 P. infestans RxLR effectors using PVX‐inoculation method. Table S2 Classification of Cloned 436 pepper NLRs. Table S3 Whole cloned CaNLRs sequences. Table S4 Lists of pepper CNL‐G5, G7, and G11 for co‐expression assay with Avr2, Avrblb1, and Avrvnt1, respectively. Table S5 Lists of known R genes used for phylogenetic analyses. Table S6 Lists of primers used to cloning NRCs. Table S7 Lists of primers used to cloning known R genes and AVR effectors. Table S8 Lists of primers used for qRT‐PCR. Table S9 Converting Id of pepper CNL‐G1 NLRs from 1.55v to 2.0v  Click here for additional data file
Genes (8): GPANK1, C6orf47, MSH5, CLIC1, PRB3, TRIM67, BAG6, WHR1
